Paper: PMC7815851
Source: Rummagene, which extracts columns of genes from supplementary tables. Genes are given as human symbols even where the study used another organism, and not in the table's order.

Column: 13238_2020_763_MOESM2_ESM.xlsx-Table_S3_DEGs_of_Prdx2_Cell-Gene
Caption: Supplementary file2 (XLSX 98 kb)
Genes (392): SUGP2, PCK2, IFITM3, OCLN, HSPA8, EPHA1, DERL2, CLDN1, F2RL1, TMEM33, THEM6, NANS, ABHD17A, NUDT5, TEAD3, UPK1B, CCNL2, KRT5, ARG1, UPK1A, RPS11, RPL12, CTHRC1, GMDS, FGL2, PDCD4, MALL, ADH4, LDHA, FAM107B, YAP1, KDM4B, EIF4A1, LGALS9C, ACTG1, PERP, KRT14, MMP3, PNP, RRAS, ITM2B, SNX10, VAT1, RBMX, NASP, RPL27A, ATP2A2, DUOX2, VDAC2, VIT, CAPN9, RAC2, PPP4R2, DPT, DDR1, COL11A1, MPO, PTPN12, CMIP, HNRNPA3, MAL2, RPS4X, SPAG1, EPHA2, CTNNB1, RPL6, HSP90AA1, SDF2L1, ATF3, HNRNPH2, CHP1, HSPA1B, ESRP2, TGM1, TCN1, STRN3, SRI, FOS, CYBB, RPL18A, ACTN4, TOP2B, WEE1, NR4A3, TXNIP, GSTM4, IER3, CRK, AARS1, BZW1, ATP2B1, JAG2, CYFIP1, RPS15, PSMD11, SLC25A3, ENO1, FBN1, NFYB, RPL21, YWHAZ, KPNA2, RPS7, RPS6KA3, ARHGDIA, PLEKHH3, COPB1, KRT17, NDRG1, SCEL, PPL, AKIRIN1, RAC1, TREX2, RPS9, FTSJ3, TARDBP, PGLYRP1, ITLN1, RPS6KA1, RPS8, RPL15, EIF2S2, TMEM65, RPL10A, COL5A1, MYO1B, TVP23B, PDLIM1, ALDOA, KLF2, PLPP6, RRM1, PKLR, ZNF750, PMP2, RPL3, RPL27, ITGA3, IMPDH1, LIAS, NME1, EVPL, IRF1, CAPNS1, CCER2, GAPDH, SLC39A7, ABCB9, PRDX1, HYPK, TPT1, CHMP4A, SLC44A2, COX6A1, UBE2E1, VILL, HNRNPM, HNRNPK, COL6A1, GFPT2, RAB29, KLF6, SLC16A6, EGFR, DAG1, MRPS18B, EFHD2, UBE2E3, TMEM40, ANXA1, WBP11, GSTM1, VDAC1, RBM4B, PAICS, COL18A1, PDIA4, MIDN, CD53, NR4A1, ATP6V1A, SDHC, TRAM1, SSR3, RPL7, ELF3, SRSF3, RPL17, RHOA, ITM2A, RPL26, MYH9, HSP90AB1, PLK2, ADAMTS1, SDF4, TCF7L2, RPL10, TPM3, GLUD1, CLTB, LRRN4CL, AIF1, TUFM, TMED1, GAR1, CDC25B, FEN1, UNC119B, UBE2G1, GPA33, SPINT1, NPC2, IER2, RHOU, JUP, TMEM50B, RPS23, PXN, TENT5A, PPP1R3C, KRT6A, CCT6A, TUBB4B, DSG2, CNOT12, SSR2, H2AC20, COPG1, ARHGAP5, CALM1, SRP14, CRIP1, SF1, RPS3, TEAD1, CSNK1A1, RPL22, COQ10B, CLPTM1, PEBP1, MFAP2, TMEM259, CTTN, RPL31, AHCY, MRPL30, ACSL4, RPS10, BTN1A1, RPL24, FUS, FAR2, EEF2, CTSL, CIRBP, PDE4B, LMAN2, LMNA, TARS1, FLNA, MKNK2, HECTD1, SMOX, NAA15, JAG1, SRGN, ALCAM, THBS4, COX7A2, CAPG, PGRMC1, NDRG2, ALDOB, BGN, RPL35A, CCN1, MYH10, DSG1, RAN, SNAI2, FIP1L1, FBP1, TMEM127, LLGL2, RAB1A, SERPINF1, EREG, ARL9, SOAT1, SEC61A1, CYB5R1, SLC43A3, RGMA, B3GNT5, PALLD, RSRC2, CRYAB, RPS17, CHTOP, RPL14, XBP1, AHNAK2, VWA5A, EEF1A1, PFKFB3, RPS16, OTUD1, HNRNPH1, RPL13A, RFLNA, EFNA1, NOMO1, HK2, NRBP1, PRKCD, RHOB, PFN1, RCC2, MLEC, TNFRSF1B, RTCB, ETNPPL, TMED2, RBM12B, MACF1, RPL11, OTOG, BASP1, MYL6, PHACTR2, PARD6G, RPS2, LRRFIP1, CASP6, SET, RPL28, TAGLN2, RPLP0, NAA30, ANXA2, DYNC1LI2, EIF5A, APMAP, TPD52L2, ATP5MC3, CYBA, YWHAQ, UBE2H, STRAP, TMOD3, MACROH2A1, YIPF3, TGFBI, PCSK9, MPV17L2, PPIF, NPM1, PRMT1, PPID, MANF, RPS6, SLC30A1, HNRNPA1, CFP, RPS5, ODC1, RPL19, NECTIN2, RPSA, GDPD2, P4HA1, MTSS1, ECM1, SERPINH1, MYL12B, FHL2, EMC8, OGN, VCAN, EPCAM, ZMPSTE24, MMP1, RAB7B, SNRPF, VPS37B, HNRNPAB, CHKA, PIP4K2B, CCN2, CLK4

Column: 13238_2020_763_MOESM2_ESM.xlsx-Table_S4_DEGs_of_Macrophage_3-Gene
Caption: Supplementary file2 (XLSX 98 kb)
Genes (444): CTHRC1, ATP2A2, SNRPN, TLE1, PKM, DNAJB1, LRRC32, VILL, TMEM33, MARCO, HSP90B1, CAVIN2, DSP, RRAS, TNC, TFAP2C, SMPDL3A, ACBD3, GCA, COL12A1, ATP2B1, PLCL2, KRT5, TNMD, HSP90AA1, GCLC, COL6A2, TARDBP, DST, G6PD, ACP1, TNIP1, SRSF7, NUCLEOLIN, GTPBP4, ATP5MC3, ADAM28, PEBP1, TGM2, TIPARP, ADK, LMNB1, GSTP1, MB21D2, NRP2, PGD, HNRNPAB, PPP2R1A, MMP25, NCF1, HNRNPH1, TNFAIP1, SEMA4F, RDH10, ELF3, RHOU, POF1B, RBM14, RFLNA, PRSS23, SERPINF1, SEC61A1, TUBB6, NID2, MGRN1, RRAGC, DDX19B, ALCAM, CYB5R1, EEF2, COL1A2, TUBA1A, CFP, THBS4, HTRA4, HADHA, BCL11B, SLC2A1, CCN2, KRT12, BCOR, FBXW7, MVP, TMEM65, SSH1, BSDC1, SPATA13, ACTR3, PA2G4, COQ10B, GPNMB, PRAG1, SIAH1, FBN2, EFNA1, CLUH, ABCB9, JARID2, TMEM214, FBN1, PCSK9, SCCPDH, PITPNB, HNRNPA3, PRPF39, SREBF2, RBMX, RAB29, RHOA, FZD1, ABHD17A, RAN, KCNK6, TCN1, CHKA, MYH10, SLC16A6, SPAG1, KBTBD7, COL3A1, EREG, HYPK, CSNK1G2, MRPL13, SGSM3, SFRP2, BHMT, CEACAM1, MYL1, PDLIM1, ARL6IP5, HNRNPM, ECM2, LGALS9C, PSMA2, SMU1, CDCA7, COL1A1, SPRY2, PSTPIP1, STOM, PNP, RAB11FIP5, FST, TRABD, GPM6B, GPR65, PSMB7, KRT24, ZNF423, SRSF9, HSPA1B, PPL, PHRF1, FREM2, GJA1, ARHGDIB, KRT8, FDX1, GRK6, MSRA, TUBB, HERC6, TENT4B, ZDHHC3, RP2, RAB7B, FAR1, VCL, CCDC90B, MMP2, WDR43, UPK1A, MFAP5, SSBP3, RAB10, PEF1, SOAT1, UCHL1, SYNE1, FKBP9, ALOX12, PINX1, C1GALT1, LYAR, TBL1X, MALL, ACADSB, SNIP1, ADAM17, LAMA3, ATIC, KRT14, VIT, ITGBL1, RCN1, ACADVL, MYO1B, CWC15, CXCR4, ABHD17B, HAS2, TP63, FKBP10, COX11, EMILIN1, SPSB4, CYBB, BMAL1, DDR1, MXI1, PALLD, STXBP2, SCG2, YIPF5, COL11A2, SNRPF, RPL13A, STK17B, SYNE2, ESRP2, EMC8, LOX, JAG2, RAC2, NDRG1, LARP4, SMC1A, SRPX, PTPRZ1, COL11A1, MMP19, TXNRD1, UGDH, SLC30A7, COL2A1, ZC3H10, COPG1, TSKU, FAT1, LRPAP1, NES, CLDN1, CCN1, TNFAIP6, MAP4K4, ITGA3, LMAN1, CYBA, LAMC1, RPS5, HNRNPLL, CEACAM19, LEF1, CS, PGAM2, COCH, KDM4B, MAD2L1BP, HAPLN3, INF2, CEBPZ, CDC25B, PDGFRL, VSIR, MATR3, SRP72, FRS2, PRDX1, BTN1A1, RPE, TRA2B, ANXA1, LDHA, FSCN1, EEF1E1, SDF4, ACTG1, LENG8, SPARC, EGFR, EEIG2, MMP9, ITM2B, GAPDH, VCAN, SLC43A3, CHIT1, TNIP2, CIRBP, GSTM1, ARG1, LIMD1, LBR, CAT, BHLHE40, SLC7A5, AEBP1, HEXIM1, DAB2, HIBADH, SERPINE1, COX7A2, NRP1, PGLYRP1, AQP3, SNX18, PHB2, YTHDC1, KDM7A, POSTN, NDEL1, OGN, SELENON, LAMB3, KCTD18, SERPINH1, EIF4A2, TNFRSF1B, REXO2, ZRANB2, TNFAIP3, FLNA, ITGB1, SULF1, RND3, PHLDA1, LAMB1, SEMA4D, FOSB, ADH4, MYEF2, COL4A2, PDIA6, ELL2, TUBB4B, FHL2, SFPQ, ALDOA, OLFML3, CNN3, LSP1, CAPN2, HNRNPH2, DEGS1, RPL8, GATAD2A, KLF5, FBP1, TVP23B, KDM2A, TEX2, LCP1, NRBP1, RANBP1, TMEM50B, ARPC5, CD44, OSBPL10, PTPRC, HYAL3, COQ8A, SET, SNX10, ADAMTS1, PCOLCE, NFIL3, HNRNPA1, CTNNA1, HSPA5, SERBP1, ARHGAP15, ABCA1, RPS17, TFPI2, AHNAK2, WWC3, FSTL1, SKAP2, HNRNPU, ZNF326, COL18A1, DPT, TIMP3, CD5L, SLC43A2, PLK2, DIO3, ASPN, COX6A1, CRYAB, SRSF1, FEN1, NR4A3, DBT, RB1, HK2, PCDH7, EMP1, SNAP23, CDH1, PLIN2, APOH, FBLIM1, MAFB, IGSF3, RBM7, TOP2A, SYTL2, COL6A1, NOP58, UPK1B, TSC22D1, NHERF1, CTNNB1, MON1B, ADD3, PLPP3, BGN, TGM1, CKAP5, EPHX1, MMP3, TREX2, CAPNS1, F11R, MCM2, ANXA2, FBLN1, NSFL1C, RBBP6, EIF6, AHSA1, TSC22D2, KRT6A, BCL2L10, PTX3, RPL27A, BAG5, TAGLN2, LLGL2, TM7SF3, PLBD1, COL4A1
